Paper: PMC4418812
Gene lists read by software from the paper's tables and supplementary files (Rummagene). Names were converted to human gene symbols, whatever the organism studied; row order is not kept.

Column: pone.0125111.s004.docx-0-Genes
Caption: adhesion molecules in the HUVECs under high glucose and palmitate conditions. As shown in **S1 Table**  High glucose and palmitate increases transcript levels of different classes of genes.qRT-PCR analysis show fold change (relative to vehicle control) in high glucose and palmitate-induced (24 h) gene expression of P2 receptors, cytokines, chemokines, cyclooxygenase, mediators of inflammasome, and adhesion molecules normalized to the housekeeping gene (PPIA). n = 5 to 9 independent experiments each in replicates; p ≤ 0.05.(DOCX)  Click here for additional data file
Genes (9): CASP1 CASP5 ICAM1 IL1B IL6 P2RX4 P2RX7 PTGS2 TXNIP
